Paper: PMC3514281
Gene lists read by software from the paper's tables and supplementary files (Rummagene). Names were converted to human gene symbols, whatever the organism studied; row order is not kept.

Column: 1740-3391-10-7.nxml--Gene_transcript
Caption: Cosinor analysis confirmed a significant 24-h cyclic component for PER**1**  Results of cosinor analyses of mRNA expression profilesPER1DBPNR1D2PER2CRY1ARNTL
Genes (6): BMAL1 NR1D2 CRY1 DBP PER1 PER2
